Paper: PMC6382722
Source: Rummagene, which extracts columns of genes from supplementary tables. Genes are given as human symbols even where the study used another organism, and not in the table's order.

Column: CAM4-8-656-s006.docx-0-Table_S3_The_primers_used_in_this_study
Caption: were used according to the manufacturer's instructions. The primer sequences are shown in Table **S3**  Click here for additional data file
Genes (10): ABCB1, ABCG2, ATG5, ATG7, BECN1, BRCA1, CD44, GAPDH, NANOG, POU5F1
